Source: Rummagene, which extracts columns of genes from supplementary tables. Genes are given as human symbols even where the study used another organism, and not in the table's order.

Genes (31): ACTC1 APC APOB ATP7B BMPR1A BRCA1 BRCA2 CACNA1S COL3A1 DSC2 DSG2 DSP FBN1 GLA KCNH2 KCNQ1 LDLR LMNA MEN1 MLH1 MSH2 MSH6 MUTYH MYBPC3 MYH11 MYH7 MYL2 MYL3 NF2 OTC PCSK9
Column: Supplementaryfile1.pdf-0-ACTA2

Genes (12): APC ATM BRCA1 BRCA2 BRIP1 CDH1 CHEK2 MSH2 MSH6 MUTYH NBN PALB2
Column: DataSheet1.xlsx-B-EHR_gene_ID

Genes (9): ACTA2 APC ATP7B BRCA2 MSH3 MUTYH NTHL1 PKP2 RYR1
Column: DataSheet1.xlsx-C-gene_symbol

Genes (26): APC ATM AXIN2 BRCA1 BRCA2 BRIP1 CHEK2 MLH1 MSH2 MSH6 MUTYH NBN NF1 PALB2 PMS2 POLD1 POLE RET SDHB SDHD STK11 TGFBR2 TP53 TSC1 TSC2 VHL
Column: DataSheet1.xlsx-D-gene_symbol; DataSheet1.xlsx-D-gene_id

Genes (26): APOB ATM ATP7B BRIP1 CACNA1S CDH1 DSG2 DSP KCNQ1 LMNA MLH1 MSH2 MUTYH MYBPC3 MYH11 MYL2 NF1 PCSK9 POLE PTEN RAD51D RET RYR1 RYR2 TSC1 TSC2
Column: DataSheet1.xlsx-H-gene_symbol

Paper: PMC12554564
